Paper: PMC12783452
Gene lists read by software from the paper's tables and supplementary files (Rummagene). Names were converted to human gene symbols, whatever the organism studied; row order is not kept.

Column: APHA-242-e70150-s011.xlsx-Table_S2_WL-Unnamed_2
Genes (1020): A1BG A2M AAMDC ABHD14B ACAA2 ACADM ACADS ACADVL ACAT1 ACO1 ACO2 ACOT13 ACOT2 ACOT9 ACP1 ACSF2 ACSL1 ACSL3 ACTA1 ACTBL2 ACTC1 ACTG1 ACTN1 ACTN2 ACTN3 ACTN4 ACTR1A ACTR3 ACY1 ACYP2 ADH1B ADH5 ADHFE1 ADIRF ADPRHL1 ADSL ADSS1 AFG3L2 AGL AGT AHCY AHNAK AHSG AIFM1 AK1 AK2 AK3 AKR1A1 AKR1B1 AKR1C1 AKR1C3 AKR7A2 ALAD ALB ALDH1A1 ALDH1B1 ALDH1L1 ALDH2 ALDH3A2 ALDH4A1 ALDH5A1 ALDH6A1 ALDH7A1 ALDH9A1 ALDOA ALDOC AMPD1 ANK1 ANKRD2 ANP32A ANXA1 ANXA11 ANXA2 ANXA4 ANXA5 ANXA6 ANXA7 AOC3 APCS APEH APOA1 APOA2 APOA4 APOB APOBEC2 APOC3 APOE APOH APOO APOOL ARF1 ARHGDIA ARL6IP5 ASPN ASS1 ATIC ATP1A2 ATP1B1 ATP2A1 ATP2A2 ATP5F1A ATP5F1B ATP5F1C ATP5F1D ATP5IF1 ATP5ME ATP5MF-PTCD1 ATP5MG ATP5MK ATP5PB ATP5PD ATP5PF ATP5PO AZGP1 B2M BAG3 BANF1 BCAP31 BCAT2 BCL2L13 BDH1 BGN BIN1 BKGD BLVRA BLVRB BPGM BSG BZW2 C1QBP C3 C4B CA1 CA2 CA3 CAB39 CACNA1S CACNA2D1 CACNB1 CACNG1 CALD1 CALM3 CALR CALU CAMK2A CAMK2B CAMK2D CAMK2G CAND1 CAND2 CANX CAP2 CAPN1 CAPN2 CAPN3 CAPNS1 CAPZA2 CAPZB CASQ1 CASQ2 CAT CAV1 CAVIN1 CAVIN2 CAVIN3 CAVIN4 CBR1 CCT2 CCT3 CCT4 CCT5 CCT6A CCT7 CCT8 CD36 CDC37 CDC42 CDH13 CES2 CFH CFL1 CFL2 CHCHD3 CHMP4B CIRBP CISD1 CKB CKM CKMT2 CLIC1 CLIC5 CLIP1 CLTC CLU CMBL CMPK1 CMYA5 CNN1 COL14A1 COL15A1 COL1A1 COL3A1 COL6A1 COL6A2 COL6A3 COMT COPS2 COPS4 COPS5 COPS7A COQ10A COQ3 COQ5 COQ6 COQ7 COQ8A COQ9 CORO6 COX4I1 COX5A COX5B COX6A2 COX6B1 COX6C COX7A1 COX7A2 COX7C COXFA4 CP CPPED1 CPT1B CPT2 CRAT CRIP2 CRYAB CRYZ CS CSNK2A1 CSRP1 CSRP3 CSTB CTSD CUL4A CUL5 CUTA CUTC CYB5R1 CYB5R3 CYC1 CYCS CYRIB CZIB DAG1 DBI DBT DCN DCPH1 DCTN2 DCXR DDAH1 DDB1 DDT DDX1 DDX3X DECR1 DES DGLUCY DHRS7 DHRS7C DIABLO DLAT DLD DLST DMD DNAJA2 DNAJA3 DNAJA4 DNM1L DNMBP DNPEP DPYSL2 DPYSL3 DSTN DTNA DUSP3 DYNC1H1 DYNC1LI1 DYNLL2 DYSF ECH1 ECHDC3 ECHS1 ECI1 ECI2 ECPAS EDF1 EEF1A2 EEF1B2 EEF1D EEF1G EEF2 EHD1 EHD2 EIF1 EIF2S1 EIF3A EIF4A2 EIF4G1 EIF4H EIF5 EIF5A ELOB ENDOD1 ENO1 ENO2 ENO3 ENOPH1 EPB42 EPDR1 EPHX1 EPRS1 ERLIN2 ESD ESYT1 ETFA ETFB ETFDH FABP3 FABP4 FABP5 FAH FAM162A FARSB FBP2 FECH FERMT2 FGA FGB FGG FH FHL1 FHL3 FHOD1 FIS1 FKBP1A FKBP3 FLNA FLNC FN1 FTH1 FTL FXR1 G3BP1 GAMT GANAB GAPDH GATD3 GBE1 GC GCSH GDI1 GDI2 GFOD1 GGCT GLO1 GLOD4 GLRX GLRX5 GLUD2 GNB2 GOT1 GOT2 GPD1 GPD1L GPD2 GPI GPT GPX1 GRB2 GRHPR GSN GSPT2 GSTK1 GSTM1 GSTM2 GSTM3 GSTO1 GSTP1 GSTT1 GSTZ1 GYG1 GYS1 H1-0 H1-2 H2AC4 H2AX H2BC14 H3-3B H4C1 HADH HADHA HADHB HAGH HBA1 HBB HBD HBG1 HDGF HEBP2 HHATL HIBADH HIBCH HINT1 HINT2 HK1 HMGB1 HNRNPA1 HNRNPA2B1 HNRNPA3 HNRNPC HNRNPD HNRNPH3 HNRNPK HNRNPU HP HPRT1 HPX HRC HRG HSD17B10 HSDL2 HSP90AA1 HSP90AB1 HSP90B1 HSPA1B HSPA2 HSPA4 HSPA5 HSPA8 HSPA9 HSPB1 HSPB2 HSPB6 HSPB7 HSPB8 HSPD1 HSPE1 HSPG2 IAH1 IARS2 IDH1 IDH2 IDH3A IDH3B IDI2 IGLL5 ILK IMMT IMPA1 IMPA2 IMPDH2 IPO5 IQGAP1 ISOC2 IST1 ITGB1 ITIH1 ITIH2 ITIH4 IVD JPH1 JPH2 JSRP1 KARS1 KGD4 KIF5B KLHL40 KLHL41 KNG1 KPNA3 KPNB1 KRT1 KRT10 KRT2 KRT9 KYAT1 L2HGDH LACTB LAMA2 LAMA4 LAMB2 LAMC1 LANCL1 LAP3 LASP1 LDB3 LDHA LDHB LGALS1 LGALS3 LMAN1 LMCD1 LMNA LMNB2 LMOD3 LONP1 LRG1 LRPAP1 LRPPRC LRRC20 LRRC47 LTA4H LUM LYPLA1 MACROD1 MAOB MAP2K1 MAP2K6 MAP4 MAPK12 MAPK14 MAPRE1 MAPRE2 MAPT MATR3 MB MCTS1 MDH1 MDH2 ME1 METAP2 MGST3 MICOS10 MIF MLIP MPI MPST MSN MT-CO1 MT-CO2 MT-CO3 MT-ND1 MT-ND4 MTCH2 MTHFD1 MTPN MTX1 MTX2 MUSTN1 MYBPC1 MYBPC2 MYBPH MYH1 MYH11 MYH13 MYH15 MYH16 MYH2 MYH3 MYH4 MYH6 MYH7 MYH8 MYH9 MYL1 MYL11 MYL12A MYL2 MYL3 MYL6 MYL6B MYL9 MYLK MYLK2 MYO18A MYO1C MYOM1 MYOM2 MYOM3 MYOT MYOZ1 MYOZ2 MYOZ3 MYPN NACA NAP1L1 NAP1L4 NAPA NAXE NDRG2 NDUFA10 NDUFA11 NDUFA12 NDUFA13 NDUFA2 NDUFA3 NDUFA5 NDUFA6 NDUFA7 NDUFA8 NDUFA9 NDUFAB1 NDUFB1 NDUFB10 NDUFB11 NDUFB3 NDUFB4 NDUFB5 NDUFB6 NDUFB7 NDUFB8 NDUFB9 NDUFC2 NDUFS1 NDUFS2 NDUFS3 NDUFS4 NDUFS5 NDUFS6 NDUFS7 NDUFS8 NDUFV1 NDUFV2 NDUFV3 NEB NES NEXN NID1 NID2 NIPSNAP2 NIPSNAP3B NME1-NME2 NNT NOL3 NPEPPS NPLOC4 NPM1 NQO2 NRAP NSF NSFL1C NT5C1A NT5C3A NUCLEOLIN NUTF2 OBSCN OGDH OGN OLA1 OPA1 ORM1 ORM2 OTUB1 OXCT1 OXSR1 P4HB PA2G4 PABPC4 PACSIN3 PADI2 PAFAH1B1 PAFAH1B2 PARK7 PARVA PBXIP1 PCBD2 PCBP1 PCMT1 PCYOX1 PDAP1 PDCD5 PDCD6IP PDHA1 PDHB PDHX PDIA3 PDIA6 PDLIM1 PDLIM3 PDLIM5 PDLIM7 PDXK PEBP1 PERM1 PFDN5 PFKM PFN1 PFN2 PGAM1 PGAM2 PGD PGK1 PGK2 PGM1 PGM5 PGP PGRMC2 PHB1 PHB2 PHKA1 PHKB PHKG1 PHPT1 PIN1 PITRM1 PKM PLEC PLIN1 PLIN2 PLIN3 PLIN4 PLS3 PNP PNPO PON1 PPA1 PPA2 PPFIA3 PPIA PPIB PPP1CB PPP1R1A PPP1R2 PPP1R3A PPP1R7 PPP2CA PPP2R1A PPP2R2A PPP3CB PPP3R1 PRDX1 PRDX2 PRDX3 PRDX5 PRDX6 PRELP PREP PRKAA2 PRKAB2 PRKACA PRKAR1A PRKAR2A PRKCSH PROB1 PRPS1 PRR33 PRXL2A PSMA1 PSMA2 PSMA3 PSMA4 PSMA5 PSMA6 PSMA7 PSMB1 PSMB2 PSMB4 PSMB5 PSMB6 PSMC2 PSMC3 PSMC4 PSMC6 PSMD1 PSMD11 PSMD13 PSMD2 PSMD7 PSMD8 PSME1 PTGES2 PTGES3 PTGR2 PTPA PUDP PYGM QDPR RAB10 RAB11A RAB1A RAB21 RAB2A RAB7A RACK1 RAD23A RAD23B RAN RAP1B RCN2 RDX REEP5 RNF123 RNH1 RPL10A RPL11 RPL13 RPL14 RPL15 RPL17 RPL22 RPL23A RPL27A RPL3L RPL4 RPL6 RPL7 RPL7A RPLP0 RPLP2 RPN1 RPS10-NUDT3 RPS12 RPS13 RPS14 RPS15A RPS18 RPS19 RPS2 RPS20 RPS25 RPS26 RPS28 RPS3 RPS3A RPS4X RPS6KA3 RPS7 RPS8 RPS9 RPSA RTCB RTN2 RTN4 RTRAF RYR1 S100A1 S100A10 S100A11 S100A13 S100A4 S100A6 S100A8 S100A9 SAMM50 SAR1A SAR1B SBDS SCO1 SDHA SDHB SELENBP1 SEPTIN2 SERPINA1 SERPINA3 SERPINB1 SERPINB6 SERPINC1 SERPINF1 SERPINF2 SERPING1 SET SFPQ SGCA SGCB SGCD SGCG SH3BGR SH3BGRL SKP1 SLC16A1 SLC25A11 SLC25A12 SLC25A20 SLC25A3 SLC25A4 SLC2A1 SLC4A1 SLMAP SMPX SMTNL1 SMTNL2 SMYD1 SNCA SNTA1 SNTB1 SNX3 SOD1 SOD2 SORBS1 SPR SPTA1 SPTAN1 SPTB SPTBN1 SRI SRL SRSF3 SSBP1 ST13 STBD1 STIM1 STIP1 STOM STOML2 STRAP SUCLA2 SUCLG1 SUCLG2 SURF4 SYNCRIP SYNE2 SYNJ2BP SYNM SYNPO SYNPO2 SYNPO2L SYPL2 TACO1 TAGLN TAGLN2 TALDO1 TBCA TCAP TECR TF TGFBI TIMM44 TKT TLN1 TLN2 TMED10 TMEM143 TMEM205 TMEM38A TMEM43 TMOD1 TMOD4 TMX4 TNNC1 TNNC2 TNNI1 TNNI2 TNNT1 TNNT3 TNS1 TNXB TOM1 TPD52L2 TPI1 TPM1 TPM2 TPM3 TPM4 TPPP3 TPSAB1 TPT1 TRAP1 TRDN TRIM54 TRIM72 TRIP10 TST TTN TTR TUBA1B TUBA4A TUBA8 TUBB TUBB4B TUFM TWF2 TXLNB TXN TXNDC17 TXNL1 UBA1 UBAC1 UBC UBE2L3 UBE2N UBE2V1 UBE2V2 UBR1 UCHL1 UCHL3 UGP2 UNC45B UQCR10 UQCRB UQCRC1 UQCRC2 UQCRFS1 UQCRH UQCRQ USO1 USP14 USP5 VAPA VAPB VBP1 VCL VCP VDAC1 VDAC2 VDAC3 VIM VTN WARS1 WDR1 XIRP1 XIRP2 XRCC5 XRCC6 YBX3 YWHAB YWHAE YWHAG YWHAH YWHAQ YWHAZ

Column: APHA-242-e70150-s011.xlsx-Table_S2_WL-Unnamed_18; APHA-242-e70150-s002.xlsx-Table_S7_T2D_stratified_WL-Unnamed_24
Genes (68): ATP5F1A ATP5F1B ATP5F1C ATP5F1D ATP5ME ATP5MG ATP5PB ATP5PD ATP5PF ATP5PO COX4I1 COX5A COX5B COX6A2 COX6B1 COX6C COX7A1 COX7A2 COX7C COXFA4 CYC1 CYCS MT-CO1 MT-CO2 MT-CO3 MT-ND1 MT-ND4 NDUFA10 NDUFA11 NDUFA12 NDUFA13 NDUFA2 NDUFA3 NDUFA5 NDUFA6 NDUFA8 NDUFA9 NDUFAB1 NDUFB1 NDUFB10 NDUFB11 NDUFB3 NDUFB4 NDUFB5 NDUFB6 NDUFB7 NDUFB8 NDUFB9 NDUFS1 NDUFS2 NDUFS3 NDUFS4 NDUFS5 NDUFS6 NDUFS7 NDUFS8 NDUFV1 NDUFV2 NDUFV3 SDHA SDHB UQCR10 UQCRB UQCRC1 UQCRC2 UQCRFS1 UQCRH UQCRQ

Column: APHA-242-e70150-s011.xlsx-Table_S2_WL-Unnamed_19; APHA-242-e70150-s002.xlsx-Table_S7_T2D_stratified_WL-Unnamed_25
Genes (387): ACAA2 ACADM ACADS ACADVL ACAT1 ACO1 ACO2 ACOT13 ACOT2 ACOT9 ACSF2 ACSL1 ACSL3 ACTN1 ACTN3 ACYP2 ADH5 ADHFE1 AFG3L2 AHCY AIFM1 AK2 AK3 AKR1B1 AKR7A2 ALDH1B1 ALDH1L1 ALDH2 ALDH3A2 ALDH4A1 ALDH5A1 ALDH6A1 ALDH7A1 ALDH9A1 ANXA1 ANXA2 ANXA6 APOO APOOL ASS1 ATIC ATP2A1 ATP5F1A ATP5F1B ATP5F1C ATP5F1D ATP5IF1 ATP5ME ATP5MG ATP5PB ATP5PD ATP5PF ATP5PO BCAP31 BCAT2 BCL2L13 BDH1 BSG C1QBP CA1 CA2 CA3 CALR CALU CAMK2A CANX CAPN1 CASQ1 CAT CAVIN1 CCT6A CCT7 CHCHD3 CISD1 CKMT2 CLIC1 CLIC5 CLTC CLU COMT COQ10A COQ3 COQ5 COQ6 COQ7 COQ8A COQ9 COX4I1 COX5A COX5B COX6A2 COX6B1 COX6C COX7A1 COX7A2 COX7C COXFA4 CPT1B CPT2 CRAT CRYAB CRYZ CS CSNK2A1 CUTA CYB5R1 CYB5R3 CYC1 CYCS DBI DBT DCXR DDAH1 DDT DDX3X DECR1 DGLUCY DHRS7 DIABLO DLAT DLD DLST DMD DNAJA3 DNM1L ECH1 ECHDC3 ECHS1 ECI1 ECI2 EEF1B2 EEF1G EEF2 ENO1 EPDR1 ESYT1 ETFA ETFB ETFDH FAM162A FECH FH FHL1 FIS1 FTH1 FTL GANAB GAPDH GCSH GLOD4 GLRX GLRX5 GLUD2 GOT1 GOT2 GPD1 GPD2 GPI GPX1 GRHPR GSTK1 GSTO1 GSTP1 GSTZ1 HADH HADHA HADHB HAGH HEBP2 HIBADH HIBCH HINT1 HINT2 HK1 HNRNPK HSD17B10 HSDL2 HSP90AA1 HSP90AB1 HSP90B1 HSPA1B HSPA5 HSPA8 HSPA9 HSPB1 HSPB7 IARS2 IDH1 IDH2 IDH3A IDH3B IMMT IMPA2 ISOC2 IVD KGD4 KYAT1 L2HGDH LACTB LAMC1 LAP3 LDHA LDHB LGALS3 LMAN1 LONP1 LRPPRC LYPLA1 MACROD1 MAOB MAP2K1 MAPK12 MAPK14 MAPT MDH1 MDH2 ME1 MGST3 MPST MT-CO1 MT-CO2 MT-CO3 MT-ND1 MT-ND4 MTCH2 MTHFD1 MTX1 MTX2 MYH9 MYL6 MYOM2 NAXE NDUFA10 NDUFA11 NDUFA12 NDUFA13 NDUFA2 NDUFA3 NDUFA5 NDUFA6 NDUFA7 NDUFA8 NDUFA9 NDUFAB1 NDUFB1 NDUFB10 NDUFB11 NDUFB3 NDUFB4 NDUFB5 NDUFB6 NDUFB7 NDUFB8 NDUFB9 NDUFC2 NDUFS1 NDUFS2 NDUFS3 NDUFS4 NDUFS5 NDUFS6 NDUFS7 NDUFS8 NDUFV1 NDUFV2 NDUFV3 NIPSNAP2 NIPSNAP3B NME1-NME2 NNT NOL3 OBSCN OGDH OPA1 OXCT1 P4HB PARK7 PCBD2 PCMT1 PDHA1 PDHB PDHX PDIA3 PGK1 PGRMC2 PHB1 PHB2 PHKA1 PIN1 PITRM1 PKM PNP PNPO PPA2 PPIB PPP2CA PRDX1 PRDX2 PRDX3 PRDX5 PRDX6 PRKACA PSMA6 PTGES2 QDPR RAB10 RAB21 RAB7A RACK1 RAP1B RCN2 RPL10A RPL13 RPL4 RPL6 RPL7 RPLP0 RPLP2 RPN1 RPS13 RPS14 RPS15A RPS18 RPS19 RPS3 RPS8 RPS9 SAMM50 SAR1A SAR1B SCO1 SDHA SDHB SLC16A1 SLC25A11 SLC25A12 SLC25A20 SLC25A3 SLC25A4 SNCA SOD1 SOD2 SPR SRI SSBP1 STOM STOML2 SUCLA2 SUCLG1 SUCLG2 SYNE2 SYNJ2BP TACO1 TECR TIMM44 TKT TMED10 TMEM143 TMEM205 TPI1 TRAP1 TST TUBB TUFM UBA1 UBC UBE2N UQCR10 UQCRB UQCRC1 UQCRC2 UQCRFS1 UQCRH UQCRQ VAPB VCP VDAC1 VDAC2 VDAC3 VIM XRCC6 YWHAB YWHAE YWHAG YWHAH YWHAQ YWHAZ

Column: APHA-242-e70150-s011.xlsx-Table_S2_WL-Unnamed_20; APHA-242-e70150-s002.xlsx-Table_S7_T2D_stratified_WL-Unnamed_26
Genes (16): ALDOA BPGM ENO1 ENO2 ENO3 GAPDH GPI HK1 LDHA LDHB PFKM PGAM1 PGAM2 PGK1 PKM TPI1

Column: APHA-242-e70150-s002.xlsx-Table_S7_T2D_stratified_WL-Unnamed_1
Genes (1019): A2M AAMDC ABHD14B ACAA2 ACADM ACADS ACADVL ACAT1 ACO1 ACO2 ACOT13 ACOT2 ACOT9 ACP1 ACSF2 ACSL1 ACSL3 ACTA1 ACTBL2 ACTC1 ACTG1 ACTN1 ACTN2 ACTN3 ACTN4 ACTR1A ACTR3 ACY1 ACYP2 ADH1B ADH5 ADHFE1 ADIRF ADPRHL1 ADSL ADSS1 AFG3L2 AGL AGT AHCY AHNAK AHSG AIFM1 AK1 AK2 AK3 AKR1A1 AKR1B1 AKR1C1 AKR1C3 AKR7A2 ALAD ALB ALDH1A1 ALDH1B1 ALDH1L1 ALDH2 ALDH3A2 ALDH4A1 ALDH5A1 ALDH6A1 ALDH7A1 ALDH9A1 ALDOA ALDOC AMPD1 ANK1 ANKRD2 ANP32A ANXA1 ANXA11 ANXA2 ANXA4 ANXA5 ANXA6 ANXA7 AOC3 APCS APEH APOA1 APOA2 APOA4 APOB APOBEC2 APOC3 APOE APOH APOO APOOL ARF1 ARHGDIA ARL6IP5 ASPN ASS1 ATIC ATP1A2 ATP1B1 ATP2A1 ATP2A2 ATP5F1A ATP5F1B ATP5F1C ATP5F1D ATP5IF1 ATP5ME ATP5MF-PTCD1 ATP5MG ATP5MK ATP5PB ATP5PD ATP5PF ATP5PO AZGP1 B2M BAG3 BANF1 BCAP31 BCAT2 BCL2L13 BDH1 BGN BIN1 BKGD BLVRA BLVRB BPGM BSG BZW2 C1QBP C3 C4B CA1 CA2 CA3 CAB39 CACNA1S CACNA2D1 CACNB1 CACNG1 CALD1 CALM3 CALR CALU CAMK2A CAMK2B CAMK2D CAMK2G CAND1 CAND2 CANX CAP2 CAPN1 CAPN2 CAPN3 CAPNS1 CAPZA2 CAPZB CASQ1 CASQ2 CAT CAV1 CAVIN1 CAVIN2 CAVIN3 CAVIN4 CBR1 CCT2 CCT3 CCT4 CCT5 CCT6A CCT7 CCT8 CD36 CDC37 CDC42 CDH13 CES2 CFH CFL1 CFL2 CHCHD3 CHMP4B CIRBP CISD1 CKB CKM CKMT2 CLIC1 CLIC5 CLIP1 CLTC CLU CMBL CMPK1 CMYA5 CNN1 COL14A1 COL15A1 COL1A1 COL3A1 COL6A1 COL6A2 COL6A3 COMT COPS2 COPS4 COPS5 COPS7A COQ10A COQ3 COQ5 COQ6 COQ7 COQ8A COQ9 CORO6 COX4I1 COX5A COX5B COX6A2 COX6B1 COX6C COX7A1 COX7A2 COX7C COXFA4 CP CPPED1 CPT1B CPT2 CRAT CRIP2 CRYAB CRYZ CS CSNK2A1 CSRP1 CSRP3 CSTB CTSD CUL4A CUL5 CUTA CUTC CYB5R1 CYB5R3 CYC1 CYCS CYRIB CZIB DAG1 DBI DBT DCN DCPH1 DCTN2 DCXR DDAH1 DDB1 DDT DDX1 DDX3X DECR1 DES DGLUCY DHRS7 DHRS7C DIABLO DLAT DLD DLST DMD DNAJA2 DNAJA3 DNAJA4 DNM1L DNMBP DNPEP DPYSL2 DPYSL3 DSTN DTNA DUSP3 DYNC1H1 DYNC1LI1 DYNLL2 DYSF ECH1 ECHDC3 ECHS1 ECI1 ECI2 ECPAS EDF1 EEF1A2 EEF1B2 EEF1D EEF1G EEF2 EHD1 EHD2 EIF1 EIF2S1 EIF3A EIF4A2 EIF4G1 EIF4H EIF5 EIF5A ELOB ENDOD1 ENO1 ENO2 ENO3 ENOPH1 EPB42 EPDR1 EPHX1 EPRS1 ERLIN2 ESD ESYT1 ETFA ETFB ETFDH FABP3 FABP4 FABP5 FAH FAM162A FARSB FBP2 FECH FERMT2 FGA FGB FGG FH FHL1 FHL3 FHOD1 FIS1 FKBP1A FKBP3 FLNA FLNC FN1 FTH1 FTL FXR1 G3BP1 GAMT GANAB GAPDH GATD3 GBE1 GC GCSH GDI1 GDI2 GFOD1 GGCT GLO1 GLOD4 GLRX GLRX5 GLUD2 GNB2 GOT1 GOT2 GPD1 GPD1L GPD2 GPI GPT GPX1 GRB2 GRHPR GSN GSPT2 GSTK1 GSTM1 GSTM2 GSTM3 GSTO1 GSTP1 GSTT1 GSTZ1 GYG1 GYS1 H1-0 H1-2 H2AC4 H2AX H2BC14 H3-3B H4C1 HADH HADHA HADHB HAGH HBA1 HBB HBD HBG1 HDGF HEBP2 HHATL HIBADH HIBCH HINT1 HINT2 HK1 HMGB1 HNRNPA1 HNRNPA2B1 HNRNPA3 HNRNPC HNRNPD HNRNPH3 HNRNPK HNRNPU HP HPRT1 HPX HRC HRG HSD17B10 HSDL2 HSP90AA1 HSP90AB1 HSP90B1 HSPA1B HSPA2 HSPA4 HSPA5 HSPA8 HSPA9 HSPB1 HSPB2 HSPB6 HSPB7 HSPB8 HSPD1 HSPE1 HSPG2 IAH1 IARS2 IDH1 IDH2 IDH3A IDH3B IDI2 IGLL5 ILK IMMT IMPA1 IMPA2 IMPDH2 IPO5 IQGAP1 ISOC2 IST1 ITGB1 ITIH1 ITIH2 ITIH4 IVD JPH1 JPH2 JSRP1 KARS1 KGD4 KIF5B KLHL40 KLHL41 KNG1 KPNA3 KPNB1 KRT1 KRT10 KRT2 KRT9 KYAT1 L2HGDH LACTB LAMA2 LAMA4 LAMB2 LAMC1 LANCL1 LAP3 LASP1 LDB3 LDHA LDHB LGALS1 LGALS3 LMAN1 LMCD1 LMNA LMNB2 LMOD3 LONP1 LRG1 LRPAP1 LRPPRC LRRC20 LRRC47 LTA4H LUM LYPLA1 MACROD1 MAOB MAP2K1 MAP2K6 MAP4 MAPK12 MAPK14 MAPRE1 MAPRE2 MAPT MATR3 MB MCTS1 MDH1 MDH2 ME1 METAP2 MGST3 MICOS10 MIF MLIP MPI MPST MSN MT-CO1 MT-CO2 MT-CO3 MT-ND1 MT-ND4 MTCH2 MTHFD1 MTPN MTX1 MTX2 MUSTN1 MYBPC1 MYBPC2 MYBPH MYH1 MYH11 MYH13 MYH15 MYH16 MYH2 MYH3 MYH4 MYH6 MYH7 MYH8 MYH9 MYL1 MYL11 MYL12A MYL2 MYL3 MYL6 MYL6B MYL9 MYLK MYLK2 MYO18A MYO1C MYOM1 MYOM2 MYOM3 MYOT MYOZ1 MYOZ2 MYOZ3 MYPN NACA NAP1L1 NAP1L4 NAPA NAXE NDRG2 NDUFA10 NDUFA11 NDUFA12 NDUFA13 NDUFA2 NDUFA3 NDUFA5 NDUFA6 NDUFA7 NDUFA8 NDUFA9 NDUFAB1 NDUFB1 NDUFB10 NDUFB11 NDUFB3 NDUFB4 NDUFB5 NDUFB6 NDUFB7 NDUFB8 NDUFB9 NDUFC2 NDUFS1 NDUFS2 NDUFS3 NDUFS4 NDUFS5 NDUFS6 NDUFS7 NDUFS8 NDUFV1 NDUFV2 NDUFV3 NEB NES NEXN NID1 NID2 NIPSNAP2 NIPSNAP3B NME1-NME2 NNT NOL3 NPEPPS NPLOC4 NPM1 NQO2 NRAP NSF NSFL1C NT5C1A NT5C3A NUCLEOLIN NUTF2 OBSCN OGDH OGN OLA1 OPA1 ORM1 ORM2 OTUB1 OXCT1 OXSR1 P4HB PA2G4 PABPC4 PACSIN3 PADI2 PAFAH1B1 PAFAH1B2 PARK7 PARVA PBXIP1 PCBD2 PCBP1 PCMT1 PCYOX1 PDAP1 PDCD5 PDCD6IP PDHA1 PDHB PDHX PDIA3 PDIA6 PDLIM1 PDLIM3 PDLIM5 PDLIM7 PDXK PEBP1 PERM1 PFDN5 PFKM PFN1 PFN2 PGAM1 PGAM2 PGD PGK1 PGK2 PGM1 PGM5 PGP PGRMC2 PHB1 PHB2 PHKA1 PHKB PHKG1 PHPT1 PIN1 PITRM1 PKM PLEC PLIN1 PLIN2 PLIN3 PLIN4 PLS3 PNP PNPO PON1 PPA1 PPA2 PPFIA3 PPIA PPIB PPP1CB PPP1R1A PPP1R2 PPP1R3A PPP1R7 PPP2CA PPP2R1A PPP2R2A PPP3CB PPP3R1 PRDX1 PRDX2 PRDX3 PRDX5 PRDX6 PRELP PREP PRKAA2 PRKAB2 PRKACA PRKAR1A PRKAR2A PRKCSH PROB1 PRPS1 PRR33 PRXL2A PSMA1 PSMA2 PSMA3 PSMA4 PSMA5 PSMA6 PSMA7 PSMB1 PSMB2 PSMB4 PSMB5 PSMB6 PSMC2 PSMC3 PSMC4 PSMC6 PSMD1 PSMD11 PSMD13 PSMD2 PSMD7 PSMD8 PSME1 PTGES2 PTGES3 PTGR2 PTPA PUDP PYGM QDPR RAB10 RAB11A RAB1A RAB21 RAB2A RAB7A RACK1 RAD23A RAD23B RAN RAP1B RCN2 RDX REEP5 RNF123 RNH1 RPL10A RPL11 RPL13 RPL14 RPL15 RPL17 RPL22 RPL23A RPL27A RPL3L RPL4 RPL6 RPL7 RPL7A RPLP0 RPLP2 RPN1 RPS10-NUDT3 RPS12 RPS13 RPS14 RPS15A RPS18 RPS19 RPS2 RPS20 RPS25 RPS26 RPS28 RPS3 RPS3A RPS4X RPS6KA3 RPS7 RPS8 RPS9 RPSA RTCB RTN2 RTN4 RTRAF RYR1 S100A1 S100A10 S100A11 S100A13 S100A4 S100A6 S100A8 S100A9 SAMM50 SAR1A SAR1B SBDS SCO1 SDHA SDHB SELENBP1 SEPTIN2 SERPINA1 SERPINA3 SERPINB1 SERPINB6 SERPINC1 SERPINF1 SERPINF2 SERPING1 SET SFPQ SGCA SGCB SGCD SGCG SH3BGR SH3BGRL SKP1 SLC16A1 SLC25A11 SLC25A12 SLC25A20 SLC25A3 SLC25A4 SLC2A1 SLC4A1 SLMAP SMPX SMTNL1 SMTNL2 SMYD1 SNCA SNTA1 SNTB1 SNX3 SOD1 SOD2 SORBS1 SPR SPTA1 SPTAN1 SPTB SPTBN1 SRI SRL SRSF3 SSBP1 ST13 STBD1 STIM1 STIP1 STOM STOML2 STRAP SUCLA2 SUCLG1 SUCLG2 SURF4 SYNCRIP SYNE2 SYNJ2BP SYNM SYNPO SYNPO2 SYNPO2L SYPL2 TACO1 TAGLN TAGLN2 TALDO1 TBCA TCAP TECR TF TGFBI TIMM44 TKT TLN1 TLN2 TMED10 TMEM143 TMEM205 TMEM38A TMEM43 TMOD1 TMOD4 TMX4 TNNC1 TNNC2 TNNI1 TNNI2 TNNT1 TNNT3 TNS1 TNXB TOM1 TPD52L2 TPI1 TPM1 TPM2 TPM3 TPM4 TPPP3 TPSAB1 TPT1 TRAP1 TRDN TRIM54 TRIM72 TRIP10 TST TTN TTR TUBA1B TUBA4A TUBA8 TUBB TUBB4B TUFM TWF2 TXLNB TXN TXNDC17 TXNL1 UBA1 UBAC1 UBC UBE2L3 UBE2N UBE2V1 UBE2V2 UBR1 UCHL1 UCHL3 UGP2 UNC45B UQCR10 UQCRB UQCRC1 UQCRC2 UQCRFS1 UQCRH UQCRQ USO1 USP14 USP5 VAPA VAPB VBP1 VCL VCP VDAC1 VDAC2 VDAC3 VIM VTN WARS1 WDR1 XIRP1 XIRP2 XRCC5 XRCC6 YBX3 YWHAB YWHAE YWHAG YWHAH YWHAQ YWHAZ
